Source: Rummagene, which extracts columns of genes from supplementary tables. Genes are given as human symbols even where the study used another organism, and not in the table's order.

Genes (5): C2, C3, C4A, C5, C6
Column: v1.xml-Table_1-construct

Paper: PMC13613660
